Source: Rummagene, which extracts columns of genes from supplementary tables. Genes are given as human symbols even where the study used another organism, and not in the table's order.

Genes (199): ACTB, ACTC1, ACTN1, ACTN4, ACTR2, ACTR3, ADSS2, ALDOA, ANXA1, ANXA11, ANXA3, ANXA6, APEX1, APOBR, ARG1, ARHGDIA, ARHGDIB, ARPC1B, ARPC2, ARPC3, ARPC4, ARPC5, AZU1, B2M, BASP1, BPI, BST1, CALR, CAMP, CANX, CAP1, CAPG, CAPN1, CAPZA1, CAT, CDA, CDC42, CFD, CFL1, CFP, CHI3L1, CHIT1, CLC, CLIC1, CORO1A, COTL1, CPNE3, CRISP3, CTSC, CTSG, DDT, DEFA3, EEF2, EFHD2, ELANE, ENO1, EPX, EZR, FCGR3A, FCGR3B, FCN1, FLNA, G6PD, GAPDH, GBE1, GCA, GDI2, GLOD4, GLRX, GNAI2, GNB4, GPI, GRN, GSN, GSR, GSTP1, GYG1, H1-2, H1-5, H2AC14, H2BC18, H4C1, HBA1, HBB, HCLS1, HDGF, HEXA, HK3, HMGB1, HMGB2, HMGN1, HMGN2, HNRNPA2B1, HNRNPU, HP, HPRT1, HSP90AA1, HSPA1B, HSPA8, IQGAP1, ITGB2, LCN2, LCP1, LDHA, LDHB, LSP1, LTA4H, LTF, LYZ, MAN2B1, MARCKS, MMP8, MMP9, MNDA, MPO, MSN, MYH9, MYL12A, MYL6, NAMPT, NAPRT, NCF2, NME1, NPC2, NQO2, OLFM4, P4HB, PARK7, PDAP1, PDCD6IP, PDXK, PEBP1, PFN1, PGAM1, PGD, PGK1, PGLS, PGLYRP1, PGM2, PKM, PLBD1, PLEK, PNP, PPIA, PRDX2, PRDX5, PRG2, PRTN3, PSAP, PSMA7, PTMA, PTPRC, PYGL, QPCT, RAB11A, RAB1B, RAB7A, RAC2, RAN, RETN, RHOA, RNASE2, S100A11, S100A12, S100A4, S100A6, S100A8, S100A9, S100P, SDCBP, SELL, SERPINB1, SERPINB10, SH3BGRL, SH3BGRL3, SKP1, SOD1, SPTBN1, SRGN, STOM, TALDO1, TCN1, TF, TKT, TLN1, TMSB4X, TPI1, TPM3, TUBA1C, TUBB4B, TXN, UBA52, VASP, VAT1, VCL, VCP, VIM, WDR1, YWHAZ
Column: mmc1.xlsx-Table_1A-Table_1A_Volcano_plot_data_of_the_secretome_of_control_and_ionomycin-treated_neutrophils
Caption: Multimedia component 1

Genes (37): ABRACL, ACLY, ACTR3C, ADH5, AHCY, APRT, ARHGAP1, ATIC, ATP6V1E1, ATP6V1G1, CYBB, EIF6, GNB1, GSTM1, GYS1, HBG2, HMGA1, HNRNPUL2, HSP90B1, HSPA4, MAP2K1, MAPK14, MAPRE1, MYH14, NPM1, NUTF2, PCBP1, PPP1CB, PPP1R12A, RAB5B, RANBP2, SFPQ, SKAP2, SLC4A1, TMOD3, TNFAIP8, TWF2
Column: mmc1.xlsx-Table_1B-Table_1B_Proteins_exclusively_found_in_the_secretome_of_control_ionomycin-treated_and_fMLP-treated_neutrophils
Caption: Multimedia component 1

Genes (5): A1BG, AHSG, APOA2, C3, ERP44
Column: mmc1.xlsx-Table_1B-Unnamed_2
Caption: Multimedia component 1

Genes (36): A1BG, ANPEP, ANXA11, AZU1, BPI, BST1, CAMP, CFP, CHIT1, CPNE3, CRISP3, CTSC, CTSG, DPP7, ELANE, FCGR3A, GCA, GRN, HP, LCN2, LTF, MAN2B1, MMP8, MMP9, MPO, NPC2, OLFM4, PGLYRP1, PRCP, PRTN3, QPCT, RETN, RNASE2, SDCBP, SRGN, TCN1
Column: mmc1.xlsx-Table_1C-Unnamed_5
Caption: Multimedia component 1

Genes (109): ACTC1, ACTN4, ACTR2, AHCY, AKR1A1, ANXA3, ARPC3, ARPC4, ATP6V1B2, ATP6V1E1, ATP6V1G1, BID, CA2, CALR, CAP1, CAPZA2, CCT8, CFL1, CLTA, CLTC, CORO7, DDX17, DDX39B, EIF6, FBP1, FGR, GNAI3, GSTP1, GYS1, H1-0, H1-10, H1-2, H1-5, H2AX, H3-3A, H3C1, HBA1, HBB, HCLS1, HEBP2, HMGB1, HNRNPA2B1, HNRNPH1, HNRNPK, HNRNPU, IDH2, LAMP1, LGALS3, LSM5, MAP2K1, MAPK14, MDH2, MNDA, MTPN, MVP, NHERF1, NIT2, NONO, NPM1, P4HB, PARK7, PCBP1, PFN1, PKM, PPIA, PPP1CB, PPP2CA, PPP2R1A, PRAM1, PRDX1, PRDX2, PRDX6, PRKAR1A, PSME1, PYCARD, PYGL, RAB18, RAB31, RAB32, RAB3D, RAB5B, RAC2, RAN, S100A11, S100P, SERPINB1, SERPINB10, SFPQ, SH3BGRL3, SNAP23, SPTBN1, SRSF2, STOM, TCP1, TMOD3, TMSB10, TPI1, TPM3, TUBB4B, TWF2, UGP2, VAMP8, VAT1, VCP, VIM, YWHAG, YWHAQ, YWHAZ, ZYX
Column: mmc1.xlsx-Table_1D-Unnamed_5
Caption: Multimedia component 1

Genes (191): ACTB, ACTC1, ACTN1, ACTN4, ACTR2, ACTR3, ADSS2, ALDOA, ANXA1, ANXA3, ANXA6, APEX1, APOBR, ARG1, ARHGDIA, ARHGDIB, ARPC1B, ARPC2, ARPC3, ARPC4, ARPC5, AZU1, B2M, BASP1, BPI, BST1, CALR, CAMP, CANX, CAP1, CAPG, CAPN1, CAPZA1, CAT, CDA, CDC42, CFD, CFL1, CFP, CHI3L1, CHIT1, CLC, CLIC1, CORO1A, COTL1, CPNE3, CRISP3, CTSG, DEFA3, EEF2, EFHD2, ELANE, ENO1, EPX, EZR, FCGR3A, FCGR3B, FCN1, FLNA, G6PD, GAPDH, GBE1, GCA, GDI2, GLRX, GNAI2, GPI, GRN, GSN, GSR, GSTO1, GSTP1, GYG1, H1-2, H1-5, H2AC14, H2BC18, H4C1, HBA1, HBB, HCLS1, HDGF, HK3, HMGB1, HMGB2, HMGN1, HMGN2, HNRNPA2B1, HNRNPU, HP, HPRT1, HSP90AA1, HSPA1B, HSPA8, IQGAP1, ITGB2, LCN2, LCP1, LDHA, LDHB, LSP1, LTA4H, LTF, LYZ, MAN2B1, MARCKS, MMP8, MMP9, MNDA, MPO, MSN, MYH9, MYL12A, MYL6, NAMPT, NAPRT, NCF2, NPC2, NQO2, OLFM4, P4HB, PARK7, PDAP1, PDCD6IP, PDXK, PFN1, PGAM1, PGD, PGK1, PGLS, PGLYRP1, PGM2, PKM, PLBD1, PLEK, PNP, PPIA, PRDX2, PRDX5, PRG2, PRTN3, PSAP, PSMA7, PTMA, PYGL, QPCT, QSOX1, RAB11A, RAB1B, RAB7A, RAC2, RAN, RETN, RHOA, RNASE2, S100A11, S100A12, S100A4, S100A6, S100A8, S100A9, S100P, SDCBP, SELL, SERPINB1, SERPINB10, SH3BGRL, SH3BGRL3, SOD1, SPTBN1, SRGN, STOM, TALDO1, TCN1, TF, TKT, TLN1, TMSB4X, TPI1, TPM3, TUBA1C, TUBB4B, TXN, UBA52, VASP, VAT1, VCL, VCP, VIM, WDR1, YWHAZ
Column: mmc1.xlsx-Table_1E-Table_1E_Volcano_plot_data_of_the_secretome_of_fMLP-_and_ionomycin-treated_neutrophils
Caption: Multimedia component 1

Genes (46): A1BG, ACTB, ACTC1, ACTN4, ACTR2, AHSG, APOA2, ARPC4, B2M, C3, CALR, CFD, CFL1, ERP44, FCGR3B, H1-2, H1-5, H2BC18, HBA1, HCLS1, HMGB1, HNRNPA2B1, HNRNPU, MNDA, MYL6, P4HB, PARK7, PFN1, PKM, PRDX2, PYGL, RAC2, RAN, S100A11, S100P, SELL, SH3BGRL3, SRGN, STOM, TF, TPI1, TPM3, TUBB4B, TXN, VCP, VIM
Column: mmc1.xlsx-Table_1F-Unnamed_5
Caption: Multimedia component 1

Genes (21): AZU1, BPI, CAMP, CHIT1, CPNE3, CTSG, ELANE, GCA, GRN, LCN2, LTF, MAN2B1, MPO, NPC2, OLFM4, OLR1, PRTN3, RETN, RNASE2, S100A9, SDCBP
Column: mmc1.xlsx-Table_1G-Unnamed_5
Caption: Multimedia component 1

Genes (87): ACTN4, ALDOA, ALDOC, ANXA1, ANXA4, ANXA6, APOA1, ARG1, ARPC1B, ARPC2, ARPC3, ARPC5, CA1, CAPN1, CAPNS1, CAT, CFD, CLIC1, CPNE3, CTSG, ELANE, ENO1, FCGR3A, FCGR3B, FCN1, FGR, GAPDH, GMFG, GNAI2, GPI, GSN, GSR, GSTP1, H2AC14, H2BC18, HBD, HMGB1, HMGN1, HMGN2, HNRNPA1, HP, HPRT1, HSP90AA1, HSP90AB1, HSPA1B, IDH1, ITGB2, LDHA, LDHB, LTA4H, LTF, MACROH2A1, MAN2B1, MPO, MYL12A, MYO1F, NHERF1, P4HB, PDXK, PFN1, PGK1, PGLS, PGLYRP1, PLEK, PLIN3, PNP, PPBP, PSAP, PSMA7, PTMA, PYGL, RAB3D, S100A6, S100A8, S100A9, SDCBP, SH3BGRL, SIGLEC14, SOD1, STK10, STX7, TBCA, TF, TPM3, UBA52, VIM, WDR1
Column: mmc1.xlsx-Table_1H-Table_1H_Volcano_plot_data_of_the_secretome_of_control_and_fMLP-treated_neutrophils
Caption: Multimedia component 1

Genes (288): ACTB, ACTC1, ACTN1, ACTN4, ACTR2, ACTR3, ADD3, AK2, ALDH2, ALDOA, ALOX5, ALOX5AP, ANXA1, ANXA11, ANXA3, ANXA6, APBB1IP, APMAP, APOBR, ARF1, ARF5, ARHGAP4, ARHGDIB, ARHGEF6, ARPC1B, ARPC2, ASAH1, ATP2A3, ATP5F1A, ATP5F1B, ATP5F1C, ATP6V0C, AZU1, B2M, BASP1, BCAP31, BPI, CALR, CAMP, CANX, CAP1, CAPG, CAPN1, CAPNS1, CAPZA1, CAPZB, CAT, CDC42, CFL1, CLTC, CNN2, COPA, CORO1A, CR1, CRISP3, CRLF3, CS, CTSC, CTSG, CTSS, CYB5R3, CYBA, CYBB, CYP4F3, DBNL, DDX39B, DEFA1, DEFA4, DHRS7, DYSF, EEF1A1, EHD1, ELANE, ENO1, EPX, ERLIN1, EVI2B, EZR, FCGR3A, FCGR3B, FCN1, FERMT3, FGR, FLNA, FLOT1, FLOT2, FMNL1, GANAB, GAPDH, GCA, GMFG, GNAI2, GNB1, GNB2, GNG5, GRN, H1-0, H1-10, H1-2, H1-3, H1-4, H1-5, H2AC20, H2AC6, H2AX, H2AZ2, H2BC14, H3-3A, H3-7, H3C1, H4C1, HADHA, HADHB, HBA1, HBB, HCK, HCLS1, HK3, HLA-C, HMGB1, HMGB2, HMGN1, HMGN2, HNRNPA2B1, HNRNPC, HNRNPD, HNRNPF, HNRNPH1, HNRNPK, HNRNPM, HNRNPU, HP, HP1BP3, HSD17B11, HSD17B4, HSP90AA1, HSP90B1, HSPA1A, HSPA5, HSPA8, HSPD1, HVCN1, ICAM3, IDH2, IFI30, IQGAP1, ITGAM, ITGB2, LAMP1, LCN2, LCP1, LDHA, LMNB1, LMNB2, LPCAT2, LSP1, LTF, LYZ, MACROH2A1, MARCKS, MDH2, MGST1, MMP8, MMP9, MNDA, MPO, MS4A3, MSN, MVP, MYH9, MYL12A, MYL6, MYO1F, NAMPT, NCF1, NCF2, NCF4, NFKB1, NKG7, NONO, NPC2, NUCB1, NUMA1, OLFM4, P4HB, PADI4, PCBP1, PDIA3, PDIA4, PDIA6, PFN1, PGAM1, PGK1, PGLYRP1, PKM, PLBD1, PLEC, PLP2, PPIA, PPIB, PPP2R1A, PRDX3, PRDX5, PRG2, PRG3, PRKCSH, PRKDC, PRTN3, PSAP, PTBP1, PTPRC, PTPRJ, PTX3, RAB10, RAB11B, RAB14, RAB18, RAB1B, RAB27A, RAB2A, RAB3D, RAB44, RAC2, RALB, RAP1B, RETN, RHOA, RHOG, RNASE2, RNASE3, RP2, RPN1, RPN2, RPS7, RTN3, RTN4, S100A12, S100A6, S100A8, S100A9, S100P, SACM1L, SDCBP, SEC22B, SERPINB1, SFPQ, SIGLEC5, SLC25A5, SLC2A3, SMC3, SNAP23, SPTAN1, SPTBN1, SQOR, STK4, STOM, STXBP2, SUB1, SUN2, TCP1, THEMIS2, TKT, TLN1, TMPO, TMSB4X, TMX1, TOR1AIP1, TPM3, TSPO, TUBA1B, TUBA4A, TUBB, TUBB4B, UBA52, UNC13D, VAMP8, VASP, VAT1, VCL, VCP, VDAC1, VIM, VNN2, XRCC5, YWHAB, YWHAE, YWHAZ, ZYX
Column: mmc1.xlsx-Table_2A-Table_2A_Volcano_plot_data_of_the_nucleus_of_control_and_ionomycin-treated_neutrophils
Caption: Multimedia component 1

Genes (6): HMGA1, HNRNPA3, RPS6, SLC25A3, SNRPA, SPCS2
Column: mmc1.xlsx-Table_2B-Table_2B_Unique_proteins_found_in_the_nucleus_of_control_and_ionomycin-treated_neutrophils
Caption: Multimedia component 1

Genes (166): ABRACL, ACAT1, ADD1, ADGRG3, ALOX15, AMPD3, ANPEP, ANXA4, ANXA5, AP1B1, ARAP1, ARF4, ARG1, ARHGAP1, ARHGAP25, ARHGDIA, ARHGEF1, ARL6IP5, ARPC3, ARPC4, ARPC5, ATG3, ATP5PF, ATP6V1A, ATP6V1B2, ATP6V1E1, ATP6V1G1, BID, BIN2, BRK1, BST1, CAST, CCT2, CCT5, CCT7, CD177, CD59, CDA, CFP, CHIT1, CHP1, CLC, CLTA, COMT, COPZ1, COX5A, COX5B, CPNE3, CTSD, CYFIP2, DCTN2, DDX17, DLD, DNAJC5, DNM2, DOCK2, DOK3, EEF1B2, EEF1D, EEF1G, EFHD2, EIF4A1, ELMO1, ERP29, ETHE1, FKBP15, FLII, FUBP1, GLIPR2, GLRX, GNS, GPD2, GSTK1, GSTP1, GYG1, HDAC1, HOOK3, HSP90AB1, HSPA9, IL16, IMPDH2, IQGAP2, ITGAX, KPNB1, LAMP2, LAMTOR1, LASP1, LDHB, LGALS3, LMAN2, LRRFIP1, LYN, MAP2K1, MAPK14, MAPRE1, MCEMP1, ME2, MGAM, MICAL1, MME, NAPA, NHERF1, NNT, NUCLEOLIN, OLR1, OSTF1, PADI2, PAK2, PARK7, PDCD6IP, PHB1, PLCG2, PLEKHO2, PML, PPP1CB, PPP1R12A, PPP2CA, PRKCD, PSMC3, PSME1, PTMA, PYCARD, RAB11FIP1, RAB31, RAB32, RAB7A, RALY, RIPOR2, RNH1, RPLP2, RPS19, RPS3, RPS8, SAR1A, SCAMP2, SH3BGRL3, SH3KBP1, SLC4A1, SLK, SNRPD2, SOD1, SRP14, SRSF1, STAT3, STMN1, STX3, SULT1A1, SYK, TAGLN2, TALDO1, TMED2, TMED7, TPD52L2, TPI1, TPP1, UBA1, UBE2N, UGP2, UQCRC2, USO1, VDAC2, VNN1, VPS35, WDR1, YWHAG, YWHAH
Column: mmc1.xlsx-Table_2B-Unnamed_1
Caption: Multimedia component 1

Genes (151): ACAT1, ACTB, ACTC1, ACTN4, ACTR2, ADD1, ALDOA, ALOX15, ALOX5, AMPD3, ANPEP, ANXA1, ANXA3, ANXA4, ANXA5, ARAP1, ARF4, ARG1, ARHGAP1, ARHGAP25, ARHGDIA, ARHGDIB, ARL6IP5, ARPC1B, ARPC3, ARPC4, ARPC5, ATG3, BID, BIN2, BRK1, BST1, CAP1, CAPZA1, CAT, CCT2, CD177, CD59, CDA, CFL1, CFP, CHIT1, CHP1, COMT, COPZ1, COX5A, COX5B, CPNE3, CTSD, CYBB, CYFIP2, DBNL, DCTN2, DLD, DNAJC5, DNM2, DOCK2, DOK3, EEF1B2, ELMO1, ENO1, ERP29, FCGR3B, FLNA, GAPDH, GLRX, GNS, GPD2, GSTK1, GSTP1, GYG1, HDAC1, HK3, HSP90AB1, HSPA1A, HSPA8, IMPDH2, IQGAP2, ITGAX, KPNB1, LAMP2, LAMTOR1, LDHA, LGALS3, LMAN2, LYN, MAPK14, MAPRE1, MCEMP1, ME2, MGAM, MICAL1, MME, MVP, NAMPT, NAPA, NCF1, NHERF1, NNT, OLR1, OSTF1, PADI2, PAK2, PARK7, PDCD6IP, PFN1, PGAM1, PGK1, PHB1, PKM, PLCG2, PLEKHO2, PML, PPIA, PPP1CB, PRDX3, PRKCD, PSMC3, PYCARD, RAB11FIP1, RAB31, RAB7A, RPS3, S100A12, S100A8, S100A9, S100P, SAR1A, SCAMP2, SH3BGRL3, SOD1, SPTAN1, SRP14, STAT3, STMN1, SYK, TALDO1, TKT, TMED2, TMSB4X, TPI1, TPM3, UGP2, UQCRC2, USO1, VDAC2, VNN1, VPS35, WDR1, YWHAG, YWHAH
Column: mmc1.xlsx-Table_2C-Unnamed_5
Caption: Multimedia component 1

Genes (17): AZU1, CTSC, CTSG, DEFA4, ELANE, EPX, HMGA1, HMGN2, HNRNPA2B1, HNRNPU, MPO, MS4A3, NUMA1, OLFM4, PGLYRP1, PRTN3, SFPQ
Column: mmc1.xlsx-Table_2D-Unnamed_5
Caption: Multimedia component 1

Genes (140): ACTB, ACTN1, ACTN4, ACTR2, ACTR3, ALDOA, ANXA1, ANXA11, ANXA3, ANXA6, ARF1, ARHGDIB, ARPC1B, ARPC2, ARPC4, ARPC5, BASP1, BPI, CALR, CAMP, CANX, CAP1, CAPG, CAPN1, CAPZA1, CAPZB, CAT, CDC42, CFL1, CORO1A, CRISP3, CTSS, DEFA3, EHD1, ELANE, ENO1, EZR, FCGR3B, FCN1, FLNA, G6PD, GAPDH, GCA, GMFG, GNAI2, GPI, GRN, GSN, GSTP1, H1-2, H1-5, H2AC20, H2BC14, H4C1, HBA1, HBB, HCLS1, HK3, HMGB1, HMGB2, HMGN2, HNRNPA2B1, HNRNPU, HP, HSP90AA1, HSPA1B, HSPA5, HSPA8, IQGAP1, ITGAM, LCN2, LCP1, LDHA, LSP1, LTA4H, LTF, LYZ, MACROH2A1, MMP8, MMP9, MNDA, MPO, MSN, MYH9, MYL12A, MYL6, NAMPT, NCF2, P4HB, PDIA3, PFN1, PGAM1, PGD, PGK1, PGLYRP1, PKM, PLBD1, PPIA, PRDX5, PRTN3, PSAP, PTPN6, PTPRC, PYGL, RAB11B, RAB1B, RAB7A, RAC2, RAN, RAP1B, RETN, RHOA, RNASE2, RP2, RTN4, S100A12, S100A6, S100A8, S100A9, S100P, SERPINB1, SPTBN1, STXBP2, TALDO1, TCN1, TKT, TLN1, TMSB4X, TPM3, TUBA4A, TUBB4B, TXN, UBA52, UNC13D, VASP, VAT1, VCL, VIM, YWHAB, YWHAZ
Column: mmc1.xlsx-Table_3A-Table_3A_Protein_distribution_across_different_fractions_of_control_and_ionomycin-treated_neutrophils
Caption: Multimedia component 1

Genes (36): ACTB, ACTC1, ACTN4, ACTR2, ANXA1, ANXA3, ANXA6, ARPC4, CAP1, CDC42, CFL1, EHD1, FCGR3B, FLNA, G6PD, GSTP1, HSPA8, IQGAP1, LTA4H, MYL12A, MYL6, NAMPT, PFN1, PGD, PKM, PTPN6, PYGL, RAP1B, S100P, TALDO1, TLN1, TMSB4X, TPM3, TXN, YWHAB, YWHAZ
Column: mmc1.xlsx-Table_3C-Unnamed_5
Caption: Multimedia component 1

Genes (30): ACTB, ACTC1, ACTR2, ANXA3, ANXA6, ARF1, ARPC4, CAP1, CAPG, G6PD, GSTP1, IQGAP1, LTA4H, MYL12A, MYL6, PFN1, PGD, PKM, PTPN6, PYGL, RHOA, S100P, SERPINB1, TALDO1, TLN1, TMSB4X, TPM3, TXN, YWHAB, YWHAZ
Column: mmc1.xlsx-Table_3D-Unnamed_5
Caption: Multimedia component 1

Genes (9): ACTB, ADSS2, CTSG, ELANE, GAPDH, H1-5, H2AC20, HSPA1B, LTF
Column: mmc1.xlsx-Table_4B-Unnamed_1
Caption: Multimedia component 1

Genes (18): ACTB, ADSS2, ANXA6, AZU1, CTSG, ELANE, ENO1, GAPDH, GPI, H1-4, H1-5, H2AC20, H2AC6, H3-4, HDC, LTF, P4HB, VIM
Column: mmc1.xlsx-Table_4B-Unnamed_7
Caption: Multimedia component 1

Genes (12): ELANE, GAPDH, GPI, H1-4, H1-5, H2AC20, H2AC6, HDC, HSPA1B, LTF, P4HB, VIM
Column: mmc1.xlsx-Table_4B-Unnamed_13
Caption: Multimedia component 1

Paper: PMC10320250
